Source: Rummagene, which extracts columns of genes from supplementary tables. Genes are given as human symbols even where the study used another organism, and not in the table's order.

Genes (1577): BUB3, SAT1, PSMD1, ETS2, LAMC2, PTPRN2, TXNRD1, SLC13A3, KIF23, BNIP2, TRAM1L1, TPRN, ATAD2, LGALS3BP, RUNX2, CLIC4, PLEK2, ARHGEF6, CENPF, FBN1, PSMB3, EIF4E, TIMP1, RPL3L, MMD, AANAT, MKNK2, FPR3, BEX2, AMHR2, DMXL2, ENPP2, MSX1, PCDH7, HSD17B8, FMOD, RASL10B, TMED6, IGFBP2, RORC, OSBPL10, MCM6, FFAR1, BST2, TSPAN5, GLIPR1, BCAM, PROK2, RUNDC3A, RUNX1, KYNU, HLA-B, NTM, CSNK1G3, CXCR4, PLAAT4, PPP3R2, CHRM3, PRSS57, PSME2, UBASH3B, FCER1A, MLYCD, THBS2, ECI2, COL1A1, ACP5, SERPINH1, POSTN, PANX1, NMI, CBFA2T3, GBP4, IFIT3, FAM111B, MAPK8IP2, ABCA3, PRDX4, IAPP, PTTG2, ADAM28, P2RY13, CEP164, MAPK8IP1, CPNE2, VWC2, PIP4K2A, RAB18, ADGRV1, FAM13A, CALM2, KCTD8, MGST3, UBLCP1, LIF, NPBWR1, C3AR1, SEMA3C, FOXH1, GIMAP2, PLAT, WIPF1, PNP, SDCBP, RASA1, VMP1, TUBA1C, CD74, EVI2B, FNDC9, ARPC2, SIRAL1, KIF11, MT1G, EPHA8, CECR2, PKIG, SLAMF6, TM2D2, CNIH2, TMSB10, RNF19B, EPCIP, LRIF1, KNL1, HSPH1, HDAC11, MYL11, KLKB1, NOP56, MR1, LIPH, B2M, IGHMBP2, ECE2, CD84, PNPLA5, PGAM2, GDF7, UFSP1, GCAT, RAP2A, TLCD4, FYN, CD14, RASIP1, ASPN, ARF4, KRTAP19-1, ANGPT2, CDC27, RIGI, TFPI, RPH3AL, AP3M2, STK32A, KHK, TUBA1A, UACA, F11, PARD6A, NUAK1, IL22RA1, SLC26A2, SERPINA4, ABCC6, PRR18, EPHA4, WFIKKN2, LAPTM5, ARRDC3, PSMA5, ULK1, ECHDC3, RAB7A, ZDHHC6, DLL1, MTMR2, GLP1R, SLC16A4, GBP2, GNMT, TCERG1L, TUBB, ANLN, CHST13, FOXE1, PHYHD1, CDCP1, NPM2, ZFC3H1, MNDA, SELL, TMEM45B, IRF8, CAMK2B, CFAP91, AMBP, FXYD5, TYROBP, MCOLN3, SLC6A14, PFKP, ERP27, LMO7, HS3ST4, CD68, CCL19, CCR1, LCE2A, CYSLTR1, CTNNA2, PRDM16, AREG, SERPINI2, ADHFE1, PDHA2, ACER3, ATOH7, SLC7A6, VTA1, IFI30, HHEX, ZNF575, EIF2AK2, CAMSAP2, PHTF2, SULT1B1, CRYBB3, CABP7, MET, IFITM1, STXBP6, LIMS1, FOXD2, OR10G8, SMURF2, COQ8A, SLC7A7, CNOT2, PABPC4, C3orf18, ALX4, GABBR2, CTAG2, FCGR1A, MS4A7, LCE5A, LPAR6, EPS8, HELLS, FCER1G, TRIM45, FGF12, PATL1, PARP9, OR4N5, ZNF521, ADRA2C, NCK1, PYDC1, ERBIN, ELOVL1, ZFPM1, RP2, SELPLG, CARD16, VNN1, SLC29A4, FOXL2, WASHC4, OR10H4, LAMA4, SLC35A5, LUM, DRD4, B4GALT5, CLDN9, IGFN1, LEF1, RAB3D, PMAIP1, DST, PRRX1, ERO1A, ICAM1, SH3KBP1, NPPB, CAMK4, COL5A2, CLEC2B, FAT1, DHRS12, DNAJB1, ARL4C, RAMP1, SKIL, CELF3, UEVLD, CPA5, SMPDL3B, CCL18, MFSD6L, GPR52, CNKSR3, KCNJ9, PELI1, ALOX5, TRIM29, CHMP5, BRSK2, SFT2D2, OPRD1, PEX5L, TPST2, CYB5B, GSKIP, SAMSN1, CALD1, SLC8A1, C1QL1, GALNT17, RPRML, CHEK1, OR5AP2, ATP11C, FERRY3, RTKN2, SLC1A2, OSTF1, GIPC2, VTN, ATP6AP2, KIF1A, SCYL2, PRRG1, H2AC4, RAB26, SLC4A7, STAT1, SUB1, FGF22, CHN1, ZDHHC13, COL8A1, ST6GAL1, MC3R, THBS1, KIRREL2, STX7, SH3BGRL, PRKCI, DMRTA1, SYT7, MRPL42, ABI1, CFAP77, CA7, IRAK3, GSX1, CYBB, CHST11, FLVCR2, IL7, GPX2, FCGR2A, GBP5, ADORA1, EGR4, KPNA3, PLEKHF2, RAP1A, PAK5, ANKRD60, ZNF444, DKKL1, AMIGO2, COL10A1, IFNAR2, IMPA2, MOS, C10orf95, CSNK1A1, DYNLL1, CAMK2N1, NCEH1, DIRAS3, SIVA1, IL13RA1, DUSP6, GPRC5A, RBPJL, SP140L, DGKH, VAX2, PLEKHH3, EXOC5, ADAM19, MAGEB17, ACSM6, MAP6D1, CHRD, ITGA3, RIT1, KCNK16, CLDN10, ADAR, IRX4, UBL4B, PLAAT5, TRIM21, CEMIP, ZMPSTE24, CIP2A, SSTR3, CCNO, CTTNBP2, SKIDA1, SLC39A14, CTTNBP2NL, CYP1B1, SLC38A2, GBP1, CSDC2, ISLR, SPACA3, DOCK5, ADAM12, EPHX1, MSI1, OR2A14, TRARG1, UBE2T, CAPZB, MS4A4A, VENTX, PRELID3B, TCF4, OSMR, EN1, CDIP1, AJAP1, E2F3, TMEM87B, DOCK9, OPN4, ADGRF1, PFKFB1, PROS1, CNIH4, FERMT2, OAT, LRRC7, ARPC1B, BMPR2, HPN, HLA-DMA, PDK1, ERAP1, ADGRL4, SPEF1, USP2, UBA3, DCBLD1, SERPINB8, NOP53, MOB1A, ANTXR2, GAPT, SALL2, KPNA2, ACTN1, FGL2, FAM131C, PRLR, PTAFR, PEBP4, RND3, POU3F4, SLC16A12, ANKRD22, MYOC, CERS4, HOMER2, POU3F2, MNX1, AZGP1, ACSL4, CASP8, PLXDC2, NRCAM, TGFBI, HSPA13, GPR171, ANPEP, CACNA2D1, KCNG4, LDHA, MORF4L2, MT1F, VCAN, GSTA2, P2RY1, DUSP11, SLC43A1, ANOS1, INHBA, PLA2G7, M6PR, HES6, PTPRS, P4HA1, ATAD3C, RAP1B, FAR2, SLC6A16, SLC25A15, SPMIP6, HLA-F, ECT2, CRHR2, TSSK6, KRAS, RCN3, SCTR, SETX, SFN, XPO1, ROBO1, FMNL3, KCNJ8, FKBP14, TCEA3, MSN, JRKL, PON2, NKX6-1, LCE1F, ETV1, JKAMP, TRPV6, FHL2, BNIP3, AMT, MAMSTR, ERGIC2, SLC7A2, LGALS3, EFNB2, COMTD1, PDE1A, HLA-DRA, TRIP12, SPOCK1, RIPK2, PARP14, RAB23, BANF2, TMEM198, CEND1, HLA-DPA1, B3GALNT2, ASCC3, EMILIN2, SLAMF7, ACADL, ADCY1, SERPINA5, OAS1, CYB5A, GAMT, LTBP1, RPS6KA3, CEACAM6, KCTD10, ITGA11, PPP4R1, DCT, GNB4, PSMB9, CCKBR, IFI44L, OR10G9, PHGDH, TAOK3, SCAMP5, NOS1, CSMD3, BMI1, SLC16A6, PGBD5, BTN3A3, COL27A1, SPRED1, CCNB1, BIRC3, LCN2, ARL2BP, NEURL1, H2AC1, C1GALT1, IFRD1, RNASE6, CTLA4, SFRP5, ZNF503, PDE8B, CEP55, LAIR1, ANKRD50, ZNF267, ISYNA1, LRRC8C, COMMD9, ACTA2, MALL, COL9A3, SPACDR, AKAP7, RC3H2, CTSA, FAM153A, FUT1, GRB14, FAM217A, CBLB, KRTAP6-1, KITLG, STEAP2, HES7, LYZ, GABPB1, GEM, NFE2L2, ARHGDIG, GDPD5, TMOD3, SLFN5, KIF4A, RHOC, ITGA4, SP140, NUDT9, MSR1, SLC30A2, PRSS38, RSAD2, RAB17, POC1B, TNS4, GOLT1B, TNFSF15, FBXW12, PLXNA2, DDX60, NPHS1, SARDH, CNEP1R1, LDLRAP1, FCGR3A, GASK1B, SLC30A7, FZD5, TAS2R20, OAS2, KCTD20, CAPG, FOXA2, IVNS1ABP, SH3GL2, ATP6V1D, CD80, HSD11B1L, NAB1, VIPR2, SERPINB9, SS18, ZWILCH, LXN, CLDND1, BTK, ARL6IP1, SOBP, METRN, HOXD13, RACGAP1, DOCK8, PGK1, CER1, SLC38A6, MMP1, RASSF2, CA4, TWSG1, FXYD2, CTRC, FXYD3, PHYHIPL, SLC4A2, KCNK9, PTGER2, MOGAT2, VPS35, ADAMTSL3, HUNK, EMB, RIMOC1, FERMT1, CLEC7A, CRAT, TAGLN, RLIM, AGFG1, CYP2C18, KLK13, ACSL3, KIF20A, HLA-DMB, FN1, PGM2, VDR, RARRES1, RAI14, LMO1, PLAUR, IFITM2, CALN1, TMEM196, GJC3, SERPINE1, NEDD9, MOSPD2, BEGAIN, USP44, GRB10, DLGAP5, BUB1, ITIH4, UMOD, TMEM47, LRRN4, HOGA1, HAPLN2, SCNN1G, MUC13, SCD, ERC2, CD48, MACROD1, HMCN1, ANXA1, BTG2, FRAS1, KCNF1, RASGRF1, SAMD9L, EPN3, TLE2, SLC38A1, KLHL34, CTH, SLC16A10, ATP6V1B1, LKAAEAR1, GNAI3, KDELR3, FOXE3, EDNRA, SLFN11, FBLN2, ARHGEF10L, DDR2, TIGAR, NUSAP1, EIF4EBP1, LBX2, PELI2, SMC6, PNLIPRP2, OR6B3, SLAMF8, PRDX1, SNRNP27, DOCK10, RNF145, MMP11, BSPRY, NIBAN1, CSTB, ATP1B3, CELA2B, MGLL, IQGAP1, ELOVL6, CD58, NET1, TMEM266, RXRG, MB21D2, HEXD, RAB11FIP3, SRPX2, TRIM50, LY75, ERICH5, MYOF, AOAH, SLC44A1, ACTRT2, GPR137B, OR4D5, ATP11B, TMEM97, DTL, CDH11, SPX, HGFAC, C19orf73, ANXA9, POU6F2, SPAG4, NUPR1, FGFRL1, CMTM6, ITPRIP, MSMO1, GABRB3, B3GAT1, CXXC4, TRIM22, NTRK2, CLEC5A, RXFP3, TXNDC9, GOLGA8A, IFNGR1, MRPL47, STYK1, PSEN2, SESN3, CHRNB3, ARHGDIB, HS3ST1, SEL1L, IL2RG, USP14, PLIN2, AOX1, SEC23A, CTRL, C1QB, TRPV5, PSMB8, SLC2A3, RAB8B, DHRS2, KRTAP8-1, SMAGP, CYS1, CASKIN1, LARGE2, BMAL2, ARHGAP33, BRIP1, TSPOAP1, COL6A3, GAS2L3, TLX2, SENP5, CALHM5, THY1, KLHL6, F2RL2, GNA13, ITGB1, LGR5, EZR, ITGA5, GNG13, RNF182, KRTAP10-7, NDC80, SLC25A12, JCHAIN, DTNA, MTPN, CD86, NUAK2, CTSS, PTF1A, INCA1, LNX1, CORO2A, PLA2R1, SLC41A1, OAS3, RRM2, ETS1, SYP, TSPAN15, FBP2, SOX12, HMGCR, OLR1, PAX1, PRR11, MBOAT2, KCNJ11, SGIP1, DTX3L, SMC2, CRACR2B, AK4, RIMS1, MAP3K15, PDX1, PLXNC1, TSPAN1, FAM222A, C1S, RGS11, TGFBR1, NFE2L3, NLRP2, TTYH1, MEF2C, NPTX2, TRPS1, GMFG, DOCK2, PRDM13, BHLHE40, LOX, PAK3, SQLE, CXCL10, SPARC, PSMD14, NRTN, CAMK2N2, TFEC, CFH, LMO3, COL11A1, NFIC, TRAPPC6B, MLXIPL, WNT6, ACACB, FCGR2B, CAP1, ZBED3, MST1R, KCNJ5, EGF, SNAP23, AEBP1, IGFBP5, USP6NL, ARSL, LPCAT2, SYT6, PALD1, PROX1, LRIG1, TCN1, IL2RA, CD96, STX6, LIPA, ARHGAP21, PAK2, SEMA3A, PARP4, AP2B1, ZBTB1, PHACTR2, PRDM1, TMEM106B, MPV17L, PCYT1B, CTSB, DPYSL3, KLF15, RBP1, GALNT5, NEDD1, KNTC1, NT5E, GLT8D2, IL7R, GDF10, ITGAV, CDC42BPA, MICAL2, MOXD1, KCNQ1, BANK1, SIX2, SRCIN1, SACK1F, PMP22, SGMS2, KLHL32, CTNNB1, TNFAIP6, BCL11A, IFI44, GSTA3, PM20D1, ENKD1, MPHOSPH6, PGGHG, BRCA2, FAM181B, TASL, NTSR2, RGS1, SLC25A34, PLAU, CD163, CRLF3, ALKAL2, CLEC2D, SIX5, RHBG, PDCD4, H2AC8, CKLF, TPPP, SLC44A4, KIF20B, CSGALNACT2, SALL3, RFX5, CGAS, HAVCR2, CD180, CYBRD1, ENO1, CST2, LMNB1, FAAH, CBS, AQP8, OR10G4, NCAPG2, OLIG2, DPP10, C1orf162, CLCNKA, IFI16, PIP5KL1, OLFML2B, NABP1, OBSL1, GPT2, CLEC4A, PROP1, SLC25A24, ACSS1, TM4SF1, RAB22A, JAML, TAF13, SLITRK1, ARFIP1, RGS10, SSC4D, ATP2A3, UBA6, NEUROD2, CHAD, STK38L, ITGB3, SKAP2, JMJD1C, SOX1, RAD51AP1, CHGA, KBTBD2, ARHGEF37, GSTA5, H3C3, EMP3, ZFP2, FYB1, FGFR3, DNAJC13, SOX7, NUP58, MX1, LGALS1, RAP1GAP, MASTL, CCNB2, MXRA5, CENPK, SERPINI1, NRP2, SLC4A4, PDCD1LG2, RRBP1, LTC4S, OR1A1, IRF1, PHOX2A, AHR, SLC20A1, TPX2, ABRACL, CD3G, MMP2, SHCBP1, LPXN, WARS1, ENPP7, PARP15, CC2D2B, CHRNB1, UCN3, GPC6, PSAT1, CKAP2, ERO1B, TUBA4A, FSCN2, GPCPD1, SULF1, GLA, PNLIPRP1, PTPRC, HAS2, DUSP9, NKX6-2, TAGLN2, DNMT3B, CST1, FBXO32, RIMBP2, IZUMO1, TMTC3, CPNE8, ARL6IP5, SYT9, VPS26A, CD52, OR51S1, TNC, DYNLT3, GTF2H3, ITGB6, UHMK1, SMAP2, NPAT, DACT2, H2AZ1, CHCHD5, NR0B2, INSR, ACTR3, SYTL1, GHRH, NAGA, NPFF, SFRP4, BARHL2, OSBPL8, ARHGAP15, APLP1, PAH, GNS, LENG9, SLC35F2, PYGB, CTNND2, SV2B, AURKA, CEP170, IL1R1, TMEM179, CDH18, FAP, IRX1, HS6ST2, CENPI, UNC79, LCP2, SLPI, PKNOX2, PKM, TFRC, TM7SF2, CHST9, COL12A1, PLOD2, G2E3, GPR142, IKZF3, FOXA3, C5, DCDC2, GEN1, B3GNT3, SLFN13, MAFA, SPATA24, CD109, PSMA1, TASOR, HIF1A, PIF1, H1-5, PSMC4, LRCH1, ITGA2, CEMIP2, MAT1A, TCF12, DHCR24, PPP1R1A, ANXA2, NUCB2, WNK2, LGMN, RAB31, KLK1, ALB, TMEM125, STK17B, LOXL2, GOLIM4, TRIM16, OR51G2, ATP6V1B2, IGFBP3, OSBPL3, MYLK2, MPP7, TSHZ3, MAPK15, MYD88, POGLUT2, NKX6-3, DAPP1, COL1A2, MELK, GOLGA8B, SLA, NCF2, ACSL5, S100A11, NCAPG, PRTN3, GPR183, EPOR, GSDMB, RARRES2, OR2M5, GPR61, GCNT3, OBSCN, DAZAP2, SLC2A11, CCNA2, UGCG, P2RX1, GSC2, H2BC14, HID1, PDPN, GATA4, TMEM45A, IGSF6, SERPINE2, TBK1, C1orf54, MFGE8, NAMPT, LCP1, KIF12, RECQL, C1QC, OGDHL, TBL1XR1, SOX3, CDH23, INPP5J, LYST, NRAS, ASB9, GREM1, VEPH1, COCH, HCN1, KRTAP2-4, GJA10, SAMD9, TDO2, GPHA2, SLC16A3, MTMR11, BCAS1, BLZF1, ICOS, COX6A2, ZG16, ANKRD53, OSER1, ADAD2, B3GALT1, C1QA, TEKT2, SCIMP, CCDC102B, MAP4K5, PLEK, KRT19, CIROZ, KDELR2, PGM2L1, GGT6, ELF4, GCK, CDK5R2, RO60, KIF14, APOBEC2, TEX10, DPP6, PEA15, SEMA7A, SLC2A1, SHANK2, ZNF532, STK26, SGCD, SNCB, GPSM1, DUSP8, GATA2, CDH3, IFI6, KCNJ16, GK, TMEM71, PRSS50, EDIL3, ARSF, NRG4, SERTAD3, COL3A1, CCDC9, ATP1B2, FAM135A, NEK7, ARHGAP42, TAFA4, FAS, OPN3, LAYN, TGM2, SYTL2, CITED4, STS, C1QTNF9, CD55, MSRB1, RAP1GAP2, GJB1, CD53, SH3PXD2B, SRGN, LYPLA1, ACTL9, DPEP1, UCN, ACTB, CEACAM1, CPLX1, CMTM8, PDK4, CRH, SULF2, ZDHHC20, MIS18BP1, SERPINB5, SPDL1, GRAMD2B, ST8SIA4, ABCA1, TPSD1, PERP, IRX2, TEF, DIAPH2, MT1E, ZNF395, VLDLR, BGN, GLS2, GRIK5, ZNF467, SPSB4, RFTN1, STAT2, LNPK, AZU1, GPR150, KLF1, TMC5, PTPN22, CACNA1A, LCE3D, EVA1A, RCN1, INPP5D, YWHAB, HK2, SORBS2, ARHGEF4, XRCC4, CACHD1, MINDY2, SLC39A5, KCNB2, GPX8, ZBTB41, TAP1, GLRX, RNF212, EML5, KCNK17, IL1RN, VPS37D, SIDT2, SLC9B2, CDC6, BARHL1, JADE1, PRSS23, RNF186, PRRT1, HPGDS, CAST, LAMB3, MYL12A, PACSIN3, SLC17A4, ACTR2, MXD1, COPS8, ADARB2, S100A16, ARHGAP26, NR5A1, APOL1, UTF1, MTUS2, GALC, SPMIP8, STK38, CPPED1, FLNA, EPSTI1, RASA2, CGNL1, HPCA, ROCK1, ECHDC2, TRIM38, HSPB9, LHFPL5, TFAP2B, TMEM176A, NNMT, TMPRSS4, GJB2, RIC3, ELAPOR1, FN3K, HEPH, ANGPTL2, RBM7, BACE1, TANK, PSMA4, RAX, PRPF40A, ZNFX1, PCSK5, PNLDC1, LHFPL2, CEACAM5, TES, HCCS, AGR2, FBXO2, SP8, STIL, ENPP1, DLK1, ATP4A, CDKN1C, CTU1, LACC1, PWWP2B, DKK3, LAMA3, HBQ1, KCNK3, PBLD, IKZF1, SLC16A1, KRTAP12-1, SYNGR1, RASAL2, SP5, MX2, TSKU, ATOH8, SH3BGRL3, LPAR3, PIK3CG, C1R, JPT1, SLC25A22, CPLANE2, DOCK11, CDH22, KCNJ14, CTSK, LRRC71, SLFN12, GLRA1, RALB, CCDC110, ETV3L, MFAP5, MKI67, LYN, UBE2D1, CCDC183, FGD6, GCC2, LY6E, CD69, CCN4, GMFB, CLIC1, SNAI2, SIM1, ERN1, F2R, CD1C, KCNC3, KLF7, CALCRL, ELK3, MMP14, HEYL, MS4A4E, CRYBA2, CALCB, CHDH, NCOA3, MPZL2, PLAC8, KCNK1, FGL1, STAMBPL1, PTPN12, POGLUT3, IMPA1, CAPZA1, NCKAP1L, GNG12
Column: 41598_2017_3354_MOESM2_ESM.xls-1A-Unnamed_8; 41598_2017_3354_MOESM2_ESM.xls-1D-Unnamed_8
Caption: (57.3%) upregulated and 683 (42.7%) downregulated transcript clusters in PDAC (Fig. 1A, Supplementary Table **S1A**)  Supplementary Table S1

Genes (904): COL8A1, WARS1, ZNF521, ZFC3H1, BMAL2, SLPI, NTM, IKZF1, DOCK8, CFH, PARP4, COPS8, TNC, TANK, TMEM71, PSMD14, SGIP1, LNPK, NUP58, TAGLN, HSPA13, PGM2, SAT1, BTN3A3, RAD51AP1, P2RY13, E2F3, OSMR, MKI67, MAP4K5, TNS4, GBP1, PGM2L1, SLC2A3, DUSP6, DAPP1, RAB7A, ACSL4, VCAN, ITGAV, NCEH1, SLC2A1, RAB23, FN1, SPOCK1, NEDD1, RAB22A, F2R, HAVCR2, CAMK2N1, SMAGP, CENPF, CNIH4, SNRNP27, LPAR6, ZDHHC6, TSKU, PATL1, CDC42BPA, TSPAN15, CTSK, IVNS1ABP, EIF4E, EPSTI1, MGLL, CAP1, TAOK3, DHCR24, HCCS, GBP2, MNDA, CCNA2, B3GNT3, PLA2R1, NABP1, PCDH7, CALCRL, ARRDC3, RGS10, ACSL3, TFRC, ARHGAP21, CD96, PFKP, RAI14, DLGAP5, SH3PXD2B, COL5A2, STK26, FMNL3, MELK, COL6A3, SEPTIN6, SEC23A, SEMA3A, ANLN, BTK, MMP11, MRPL42, HPGDS, FCGR1A, C1QA, TWSG1, SLC9B2, PLAT, ADAM19, ITGA4, CD58, C3AR1, MFGE8, FHL2, ADAR, MEF2C, CALHM5, NNMT, CD84, SLFN11, ECT2, BUB1, SEMA7A, FGL2, VPS35, IGFBP3, MXRA5, AP3M2, PEA15, MPHOSPH6, PLA2G7, SCIMP, KITLG, TSPAN1, CYP1B1, ARPC1B, FERMT1, CDH11, ZBTB1, NFE2L2, SLC38A6, TRIM38, ASPN, CEACAM1, AURKA, CHST11, FAS, TAS2R20, DOCK9, PDCD1LG2, POSTN, PLXNC1, TASL, ANGPTL2, LAMB3, MTPN, CDCP1, GIMAP2, GRAMD2B, SDCBP, TM2D2, UBLCP1, PIP4K2A, SLC25A24, COL1A2, NCAPG2, CD163, TNFSF15, GBP4, PRDX1, KDELR2, CSNK1A1, IRF1, AHR, ATP6AP2, MOB1A, SRPX2, CEP55, CLEC2B, CD52, CYB5B, ICOS, CHN1, RAP2A, LOX, SIRAL1, LUM, CENPK, TSHZ3, TAGLN2, RBM7, OSBPL8, ZDHHC20, ATP6V1D, THBS1, MMP1, LHFPL2, GNG12, PLAC8, SEMA3C, LPCAT2, MMP14, RPS6KA3, LIPA, NCF2, LGALS3BP, CAPZB, HEPH, SERPINB9, PLEKHF2, POGLUT2, ARL6IP5, ARL2BP, PERP, RIPK2, CASP8, ZMPSTE24, HLA-B, BNIP2, PLAU, CLIC1, SYTL2, SLC25A12, CSNK1G3, SFT2D2, MINDY2, SNAP23, LGR5, LCP1, STK38L, NRAS, CKLF, ACTR2, HLA-F, NAB1, C1orf162, PMP22, HSPH1, COL12A1, MARCHF7, ADGRL4, XRCC4, JPT1, B4GALT5, PMAIP1, ERAP1, DKK3, C1orf54, NCAPG, CPPED1, GAPT, POC1B, APOL1, SCYL2, PRRX1, FERRY3, OSER1, TAF13, SNAI2, ZBTB41, CNOT2, BRCA2, TCF12, TIMP1, RCN1, CTSB, EPS8, GMFB, PSMB9, STK17B, RUNX2, ISLR, DDR2, COL10A1, NAMPT, VTA1, TMEM45B, KCTD10, SEPTIN11, MPZL2, ERBIN, ITGA3, FCGR3A, DDX60, ARPC2, CEACAM6, GAS2L3, UBA6, H2AZ1, ANOS1, PARP15, RSAD2, TMEM176A, RASA2, TUBA1A, CST2, SULF1, CYSLTR1, FMOD, BHLHE40, ABRACL, RUNX1, NUAK1, RO60, CEMIP2, ERGIC2, SETX, HELLS, LMNB1, LAMA3, PLIN2, SLC35F2, CNEP1R1, IFITM1, NDC80, SLC44A1, FAM135A, HLA-DRA, PYGB, DOCK2, MS4A4E, LAIR1, PIK3CG, CBLB, ANXA2, ETV1, SERPINB8, CLEC4A, PAK2, KNL1, TPX2, SMAP2, CLEC5A, GNAI3, KYNU, VDR, ARHGDIB, TM4SF1, LY75, GPR137B, BST2, CYBB, LEF1, CSGALNACT2, RASSF2, LRRC8C, CD180, SLC7A6, IFNAR2, CALM2, RNF19B, SLFN13, IL1RN, JRKL, SLA, SH3BGRL3, SLC26A2, GOLT1B, BLZF1, ITGB6, UHMK1, NT5E, MMP2, RND3, RAB8B, SPARC, CD14, DIAPH2, IKZF3, RASA1, RLIM, ADAM12, SPRED1, PSME2, BMI1, SPDL1, RIT1, SP140L, MYOF, TES, TFEC, MRPL47, TBL1XR1, CD74, AP2B1, GNA13, CEACAM5, C1QB, RIMOC1, ASCC3, CCR1, IRAK3, FGD6, SLFN12, LRIF1, NAGA, GABPB1, BIRC3, GTF2H3, TMSB10, RNASE6, CD80, ERO1A, SUB1, CENPI, KBTBD2, RGS1, DNAJB1, BUB3, GPR183, LAPTM5, SLC44A4, GSDMB, PPP4R1, ZWILCH, FCGR2B, SLC7A7, GASK1B, CD69, RC3H2, ATP1B3, SLAMF7, PLOD2, LYST, BMPR2, HMGCR, LY6E, FAM111B, GPX2, NEK7, S100A11, EDIL3, ATP6V1B2, HS3ST1, SH3BGRL, DUSP11, EXOC5, CST1, PTPRC, ANTXR2, PLAUR, THBS2, EMB, TRIM16, SMC2, MASTL, DOCK5, PROS1, KIF4A, GPRC5A, COL11A1, ELOVL6, MXD1, OAT, IL7R, USP6NL, HIF1A, BANK1, TUBB, C1QC, LMO7, LDHA, SELPLG, CCNB1, GOLIM4, FKBP14, CD109, GBP5, LAYN, ANXA1, KIF20B, KNTC1, TMPRSS4, SFRP4, NMI, ARHGAP15, CAMSAP2, UBASH3B, PHTF2, UEVLD, SS18, ST8SIA4, INHBA, STK38, CEMIP, GREM1, KCTD20, KIF14, C1R, SQLE, LYN, CMTM6, PRRG1, IFITM2, ABI1, OLR1, VPS26A, IQGAP1, MSR1, IFI30, ITGB1, RAB31, SESN3, SLFN5, ELK3, TEX10, DGKH, CAMK4, TXNDC9, KDELR3, EPHA4, RASAL2, PTAFR, IFNGR1, ELOVL1, RRM2, SLAMF6, COL1A1, MYD88, LRCH1, CYP2C18, TUBA4A, RTKN2, C1S, PGK1, YWHAB, RAP1B, STX6, GPCPD1, CTSS, CD68, ARF4, LYPLA1, EFNB2, ALOX5, GJB2, HMCN1, NCOA3, RFX5, IL13RA1, RAB18, SKAP2, CCDC102B, ARFIP1, MX1, S100A16, FAT1, WIPF1, IMPA1, SULF2, PDK1, FYN, IGFBP5, TFPI, PRELID3B, EMP3, ITGB3, TYROBP, DOCK10, PNP, SLC4A7, CALD1, H1-5, GCNT3, MIS18BP1, TCF4, LCP2, OPN3, MGST3, ROBO1, TMTC3, ARHGAP26, CHEK1, PSMA1, ITGA5, MTMR2, CXCR4, CAST, PRR11, AGR2, MYL12A, MFAP5, FCER1G, RP2, STX7, TRPS1, MB21D2, SLC16A6, BCAS1, PTPN22, NCKAP1L, LIPH, MOXD1, LIF, SLC30A7, SP140, GLT8D2, SRGN, THY1, PTPN12, ZNF267, SAMD9, COL3A1, TRIP12, NFE2L3, USP14, TMOD3, RARRES1, RFTN1, FLNA, XPO1, DTX3L, PCSK5, SERPINH1, MS4A7, EVI2B, FCGR2A, CEP170, CCNB2, OSBPL3, SLC16A1, ADAM28, DYNLT3, GPR52, FXYD5, TRIM21, ANKRD50, KCNK1, GK, UBE2D1, TDO2, SMC6, F2RL2, STAT1, TRIM22, KRT19, SH3KBP1, SAMD9L, HK2, ITPRIP, IFI44L, SGCD, ACTR3, CHMP5, STAMBPL1, INPP5D, PHACTR2, DTL, MALL, OAS3, GLA, FAP, VMP1, STYK1, TMEM47, ETS2, ARL4C, VNN1, GMFG, CTLA4, PLEK, GALC, ETS1, CAPG, CTNNB1, SLC20A1, NRP2, CSTB, JCHAIN, MORF4L2, HLA-DPA1, ATP11B, FPR3, CLDND1, ARL6IP1, IL2RA, GALNT5, MCM6, PKM, CGAS, G2E3, TCN1, KIF23, PRPF40A, KRAS, ENO1, GLIPR1, CARD16, WASHC4, CD55, LCN2, GPC6, EIF2AK2, UBA3, NEDD9, MR1, LAMA4, CYBRD1, RAP1A, TMEM45A, PRSS23, DST, ACTA2, GNB4, PLXDC2, PELI1, PTGER2, UGCG, MICAL2, H2BC4, OSBPL10, MBOAT2, TMEM87B, TRAPPC6B, CXCL10, SAMSN1, TRIM29, TNFAIP6, SLC38A2, SERPINE1, LGMN, TGM2, ENPP2, PANX1, SFN, ATP11C, CPNE8, GPR171, LXN, MSN, ACP5, TUBA1C, CDH3, ACER3, UACA, GLRX, CTTNBP2NL, ABCA1, PRDM1, DOCK11, KIF20A, SERPINE2, DCBLD1, KPNA3, CAPZA1, CD48, DYNLL1, GSKIP, IL7, SHCBP1, UBE2T, RCN3, JAML, ATAD2, SMURF2, MX2, PON2, IFI6, PARP9, GEM, SLC35A5, ARHGEF6, FBXO32, CTSA, ACTB, CLEC2D, ACSL5, ACTN1, MTMR11, PDPN, HAS2, ITGA11, CLIC4, GEN1, SERPINB5, ZDHHC13, P4HA1, CD53, PSMD1, IRF8, AOAH, LIMS1, DAZAP2, ADGRF1, TASOR, SLAMF8, CORO2A, NPAT, PSMC4, SLC38A1, STAT2, SERTAD3, ZNF532, OLFML2B, LTBP1, SGMS2, LOXL2, ZNFX1, AEBP1, RACGAP1, GPX8, NUSAP1, DMXL2, LAMC2, DNAJC13, MOSPD2, BRIP1, DPYSL3, OAS1, IFIT3, B2M, PRKCI, JMJD1C, BGN, JKAMP, OAS2, MMD, EZR, MST1R, CCN4, RNF145, CLEC7A, FYB1, HLA-DMB, PLEK2, IFI16, ROCK1, FBN1, SLC8A1, LPXN, RALB, LYZ, TIGAR, CD86, PSMA5, SULT1B1, M6PR, CCL19, LGALS1, TGFBI, AREG, TMEM106B, FXYD3, MSMO1, TXNRD1, RIGI, CKAP2, CDC6, RHOC, PSMB8, TGFBR1, STEAP2, IFI44, KLF7, LACC1, ANGPT2, NCK1, TSPAN5, IL1R1, GCC2, TAP1, FLVCR2, ITGA2, TMC5, LGALS3, EDNRA, PSMA4, FAR2, GNS, RECQL, CIP2A, CDC27, TBK1, CRLF3, POGLUT3, SLC16A3, C1GALT1, FERMT2, CD3G, AMIGO2, CACNA2D1, ELF4, SCD, KLHL6, PARP14, KPNA2, MS4A4A, AK4, STS, OSTF1, CD1C, SKIL, SLC16A4, AGFG1, HLA-DMA, IL2RG, ST6GAL1, ICAM1, MET, PLAAT4, MUC13, ANKRD22, SELL, IGSF6, KIF11, STIL, PDE1A
Column: 41598_2017_3354_MOESM2_ESM.xls-1A-Unnamed_13
Caption: (57.3%) upregulated and 683 (42.7%) downregulated transcript clusters in PDAC (Fig. 1A, Supplementary Table **S1A**)  Supplementary Table S1

Genes (661): KCNK17, C3orf18, OR6B3, PRLR, CACNA1A, SIVA1, VEPH1, FGF12, NOS1, CA4, ZNF444, FAAH, PROP1, SPATA24, IRX1, SERPINI2, DHRS12, PHYHIPL, KCNJ5, TRPV6, TMED6, SPACA3, RIMBP2, FOXH1, CAMK2B, ZFP2, CTAG2, CCDC183, RAB17, MTUS2, COL9A3, BARHL1, TPSD1, EPOR, PGGHG, PACSIN3, CABP7, WNK2, ABCC6, WNT6, SPEF1, SOX12, ZNF503, FRAS1, IRX2, OPRD1, NUCB2, KLKB1, KRTAP19-1, TMEM97, GSC2, GCK, ADHFE1, RHBG, ARHGEF4, AMBP, TEF, KLHL34, USP2, ATP6V1B1, HID1, RASIP1, ADARB2, SALL2, RARRES2, SLC25A34, PAK5, SP8, GLP1R, FUT1, GAMT, PTF1A, CTRC, CDK5R2, TLCD4, TMEM125, SEL1L, CTU1, PDCD4, GPT2, DTNA, SFRP5, PRRT1, CRYBB3, CMTM8, NUDT9, CDIP1, MACROD1, POU3F2, ADORA1, VWC2, PDX1, CSDC2, AJAP1, CRACR2B, MAPK15, IL22RA1, MAP6D1, FCER1A, IZUMO1, PKIG, CPLANE2, CLPSL2, RNF186, FAM153A, SLC29A4, EPHA8, NR0B2, HES7, CHST13, SYT6, NPM2, KCNF1, CXXC4, ARSL, FAM222A, EPHX1, AZGP1, SLC43A1, OLIG2, NET1, LDLRAP1, APLP1, IGHMBP2, DHRS2, KHK, TEKT2, SKIDA1, SNCB, UTF1, ARHGEF10L, CDKN1C, EPCIP, AOX1, VIPR2, SLITRK1, GOLGA8B, APOBEC2, GJC3, ERC2, PTPRN2, GJA10, CRHR2, IGFBP2, PHGDH, CLDN9, FGF22, UNC79, HOMER2, ALX4, AZU1, KCNJ16, NKX6-3, MOS, CDH18, AMHR2, PAK3, RXFP3, ENKD1, LRRC71, SACK1F, PROX1, OR10H4, CAMK2N2, MC3R, PIP5KL1, CACHD1, EMILIN2, OR2M5, UBL4B, PEBP4, GABRB3, OBSL1, FFAR1, SYP, ERP27, LPAR3, POU3F4, PEX5L, PTPRS, HOXD13, TMEM179, CPLX1, LRRN4, NEUROD2, HEYL, MOGAT2, CPNE2, FGL1, EN1, C1QTNF9, KIF12, MLYCD, KCNK16, TSPOAP1, B3GALT1, HES6, PIF1, MAPK8IP1, CHRM3, SLC2A11, GPR61, ZNF575, OBSCN, SENP5, DPEP1, MT1G, SOX7, OPN4, CECR2, DLL1, PDK4, EVA1A, PAH, C10orf95, GSTA3, BCL11A, ABCA3, PKNOX2, ARHGDIG, SALL3, VENTX, GATA4, HPN, SOBP, RNF182, NOP56, GGT6, TRIM50, RGS11, PLXNA2, DMRTA1, ARSF, RPL3L, GPR150, PRDM16, KLHL32, DNMT3B, KIRREL2, NKX6-1, ASB9, TMEM196, ACTRT2, SPMIP6, KCTD8, UCN3, KRTAP8-1, FOXA3, CCNO, GDPD5, KRTAP12-1, KLF1, CHRNB3, P2RY1, ADRA2C, ENPP1, EIF4EBP1, RBP1, PAX1, CERS4, SIDT2, GRB14, GALNT17, LRIG1, ANPEP, KIF1A, SH3GL2, H2AC1, TLX2, KLK1, ACTL9, NPPB, HSD17B8, GOLGA8A, PRSS38, SIX5, SMPDL3B, PTTG2, ALKAL2, SIM1, RRBP1, PRR18, PPP1R1A, GJB1, GNMT, COX6A2, NPHS1, RAMP1, MARCHF2, VAX2, NOP53, ADAD2, PCYT1B, EGF, MNX1, TPRN, NPTX2, MAP3K15, ADGRV1, LMO1, KCNG4, ATAD3C, FAM181B, RIMS1, HS6ST2, CSMD3, KCNJ9, RAP1GAP2, RAB26, FXYD2, PRSS57, TMEM198, BCAM, SOX1, LCE1F, COMTD1, LRRC7, HAPLN2, GNG13, FNDC9, ELAPOR1, SLC25A15, TMEM266, MT1E, OR2A14, GLS2, CCDC110, RPH3AL, SLC1A2, MT1F, BSPRY, MLXIPL, FSCN2, ATOH7, DCT, KCNJ14, MSX1, PPP3R2, TCEA3, SERPINI1, B3GALNT2, HDAC11, ZBED3, HBQ1, CDH23, SARDH, ARHGAP33, ZNF467, GSTA5, SYNGR1, VLDLR, ADCY1, INSR, ENPP7, HSD11B1L, ANKRD60, PSAT1, TTYH1, RBPJL, TRIM45, GPR142, LKAAEAR1, PYDC1, SLC41A1, CBFA2T3, COL27A1, ZG16, SLC30A2, POU6F2, JADE1, CITED4, PSEN2, DACT2, SLC17A4, LBX2, TPST2, BARHL2, KCNB2, GDF7, CASKIN1, PARD6A, ANXA9, C5, SPAG4, SLC16A10, TFAP2B, GRB10, BNIP3, CA7, TRARG1, FGFRL1, LARGE2, GHRH, RASGRF1, NKX6-2, ECE2, EGR4, CELA2B, GATA2, CYB5A, TRPV5, MYOC, TRAM1L1, CTNND2, ATP4A, CFAP91, FBXO2, GCAT, ANKRD53, SCAMP5, PDHA2, BEX2, SLC39A5, CHRNB1, KCNJ11, CER1, HOGA1, RORC, SERPINA4, LTC4S, MPP7, PELI2, PHYHD1, GSX1, FAM13A, PABPC4, NUAK2, CPA5, ACADL, SPACDR, PHOX2A, UMOD, AANAT, MYL11, CCDC9, OR10G9, ETV3L, DPP10, RUNDC3A, OR10G8, GRIK5, NTSR2, C19orf73, NFIC, SPSB4, PGAM2, FGFR3, CCKBR, SYT9, OR1A1, HCN1, STXBP6, KLK13, FBXW12, TM7SF2, LCE2A, GPSM1, ACSS1, SV2B, PLEKHH3, IMPA2, SSC4D, HGFAC, ERN1, P2RX1, KCNK3, SYTL1, ITIH4, ULK1, CLDN10, CHAD, CIROZ, MFSD6L, INCA1, RIC3, CEND1, MAGEB17, B3GAT1, CBS, NRCAM, EPN3, CTNNA2, PFKFB1, BACE1, MCOLN3, OR10G4, DPP6, RAP1GAP, OR4N5, TPPP, CRH, DUSP8, ACACB, HHEX, FZD5, RAB11FIP3, SIX2, ALB, FAM131C, ISYNA1, ADAMTSL3, SLC4A2, CNIH2, CHDH, CRYBA2, RAB3D, MAFA, CYS1, SLC16A12, OR5AP2, ATP1B2, FBLN2, PNLIPRP1, FOXL2, BRSK2, DRD4, LHFPL5, CALCB, RNF212, SERPINA5, NTRK2, SLC7A2, NUPR1, HEXD, GPHA2, FOXD2, LCE3D, CNKSR3, FOXE3, VPS37D, MAT1A, SCTR, CHST9, CTH, AQP8, LMO3, USP44, BEGAIN, CFAP77, SYT7, MAP3K21, BANF2, PLPPR3, OR4D5, DKKL1, AMT, NPFF, PLAAT5, CEP164, HS3ST4, PRTN3, TAFA4, OR51G2, ATP2A3, NEURL1, PRDM13, ECHDC3, MPV17L, IGFN1, UFSP1, BTG2, SLC39A14, FOXA2, PWWP2B, FBP2, CHGA, CLCNKA, ARPIN, F11, TLE2, PNLDC1, KCNK9, GABBR2, IFRD1, KCNC3, PALD1, IAPP, DIRAS3, RXRG, NRTN, FOXE1, CTTNBP2, ECI2, MAMSTR, LCE5A, PRDX4, KRTAP6-1, LNX1, COQ8A, CGNL1, CDH22, SCNN1G, PNPLA5, ERICH5, RAX, UCN, RPRML, SLC25A22, KCNJ8, FN3K, SLC4A4, SHANK2, AKAP7, SLC13A3, MKNK2, DUSP9, CTRL, OR51S1, FAM217A, MSI1, CHRD, SPX, PBLD, MSRB1, TCERG1L, COCH, DLK1, MAPK8IP2, ZNF395, SOX3, KCNQ1, PM20D1, ATOH8, NR5A1, ERO1B, MYLK2, METRN, CRAT, GIPC2, IRX4, CELF3, SORBS2, INPP5J, NRG4, NLRP2, TSSK6, CALN1, GLRA1, KRTAP2-4, SPMIP8, NIBAN1, PROK2, STK32A, DCDC2, SP5, EML5, GSTA2, PDE8B, ARHGEF37, C1QL1, PGBD5, OGDHL, ECHDC2, HPCA, KLF15, HUNK, SLC6A16, ZFPM1, ACSM6, CHCHD5, WFIKKN2
Column: 41598_2017_3354_MOESM2_ESM.xls-1A-Unnamed_14
Caption: (57.3%) upregulated and 683 (42.7%) downregulated transcript clusters in PDAC (Fig. 1A, Supplementary Table **S1A**)  Supplementary Table S1

Genes (677): TSSK6, MOS, SLC13A3, MARCHF2, CDC42BPA, KCNJ11, C3orf18, P2RY1, TUBA4A, CNKSR3, CTLA4, CD180, RHBG, NOS1, CDK5R2, ATOH8, MYLK2, CCNO, MAP3K15, HEXD, HPCA, SOX12, SLC25A12, ARSF, TLX2, IFNGR1, OR2M5, OR6B3, PLAAT5, SMC6, TEX10, OPN4, TAFA4, ZNF444, LKAAEAR1, IL2RA, CNIH4, SP5, GALNT17, CLPSL2, GOLT1B, OSBPL8, GJA10, RPRML, MAMSTR, SEMA7A, GABBR2, TSKU, TRAM1L1, WNT6, MAGEB17, CABP7, ARHGEF4, AJAP1, CDC6, HAPLN2, GNG13, C1QTNF9, DUSP11, TRIM21, EPN3, UMOD, CCDC183, ULK1, SYT9, CENPI, KHK, MOGAT2, PAK5, NPFF, MOSPD2, PLEKHF2, PIF1, MAPK15, FGF12, IGHMBP2, SLC2A11, DNAJC13, PRDM13, ADAD2, RUNDC3A, ZNF395, BLZF1, GLP1R, RHOC, TASL, IFITM1, BMI1, GRAMD2B, ARHGAP21, COX6A2, ELOVL1, ECE2, VWC2, TMEM196, WASHC4, CGAS, LNPK, IZUMO1, KRTAP2-4, PHOX2A, SALL2, PRR18, LBX2, ARL6IP5, SPMIP6, TCF12, LRRC71, CALCB, RGS11, CITED4, PHYHD1, ADCY1, CD96, ZBTB41, MYL11, RIMBP2, ZDHHC6, POU3F4, PALD1, ERC2, SLITRK1, CTTNBP2, AP2B1, ATP6AP2, KLKB1, PPP1R1A, ERBIN, SFT2D2, PDHA2, CRYBB3, NKX6-2, RAP1B, ATP2A3, ASCC3, OBSL1, CHAD, TEKT2, VIPR2, CDC27, SLC26A2, CHST13, SLC29A4, ZNF503, PROK2, LMO1, PDCD1LG2, OR10G4, SARDH, ADRA2C, DNMT3B, GPR52, OBSCN, CHRNB3, TAOK3, GSX1, PRTN3, CHCHD5, KCNJ14, DHCR24, MRPL47, ZDHHC20, PRDM16, KLHL34, LYPLA1, CD3G, ZNF467, CRLF3, PRSS57, CTAG2, PWWP2B, TBK1, FOXE1, CDH22, UBE2D1, PON2, NCOA3, PLPPR3, PTTG2, ATP11C, AMHR2, CD68, CDKN1C, PTAFR, PGGHG, TNS4, RFX5, FAAH, PRLR, UEVLD, TRAPPC6B, ETV3L, YWHAB, SUB1, TRARG1, LCE2A, NRAS, BCAM, ZDHHC13, CEND1, SH3GL2, KRTAP8-1, B3GALNT2, FBXW12, ICOS, H2AZ1, OR10H4, CALN1, CTU1, PRSS38, CYS1, CHST9, ZFC3H1, ERN1, BARHL2, SPSB4, FAM153A, FBP2, GNS, H2AC1, SCYL2, MRPL42, SPACDR, LHFPL5, PSMA1, ZNF575, NEURL1, HSD11B1L, STK32A, ZFPM1, MARCHF7, POU6F2, KLHL32, ACSM6, RAB7A, MGST3, MFSD6L, DGKH, DPP10, DAZAP2, SCIMP, JRKL, DUSP8, TTYH1, CEMIP2, EGR4, ARPIN, MS4A4E, GNG12, ZBED3, HOXD13, KCNC3, RIMOC1, SCAMP5, CPLX1, FAM131C, RBM7, TM2D2, H1-5, DLL1, RC3H2, TRPV5, ECHDC2, CER1, DRD4, GDF7, GTF2H3, SLAMF6, M6PR, CALHM5, KCNK16, IRX4, GCK, NLRP2, SLC38A1, CXXC4, SNCB, CD163, ACSS1, NAGA, GDPD5, NCK1, USP44, KCNF1, PYDC1, TMEM266, CLEC2D, FSCN2, KIF12, NTSR2, EPCIP, GLRA1, PEA15, CIROZ, TMEM47, TMTC3, PIP5KL1, FAM135A, PNLDC1, PLEKHH3, MCOLN3, MB21D2, GSC2, NFE2L2, AANAT, RPL3L, MTMR2, CHMP5, OLIG2, RNF212, TASOR, DKKL1, LARGE2, OR51S1, SLC38A2, TPSD1, PARD6A, FRAS1, VPS26A, IGFN1, TMEM179, ATAD3C, UCN, INPP5J, FGFRL1, NPHS1, TBL1XR1, SIVA1, ADGRF1, FOXD2, CTTNBP2NL, FNDC9, DTX3L, PROP1, HES7, ADHFE1, FAM181B, SALL3, NOP53, CACHD1, CASKIN1, KCNK17, MAP6D1, AZU1, CLDN9, PEX5L, FMNL3, PSMD1, KCNJ9, OR4N5, PHYHIPL, EVA1A, CCDC9, KLK13, TRIP12, INCA1, SLC25A34, LCE3D, GPR150, FGF22, WARS1, CIP2A, JKAMP, SIX2, CHRD, NPPB, OR51G2, MSX1, CNIH2, GSKIP, TMEM176A, MAPK8IP1, B3GALT1, CSDC2, SIX5, FAM222A, PFKFB1, ISYNA1, ARPC2, NKX6-3, IMPA1, TSPOAP1, LRRN4, KRTAP19-1, MYOC, BRCA2, NEUROD2, CAPZB, VENTX, PARP15, KRTAP12-1, OSER1, CPNE2, KCTD8, OR2A14, TMEM87B, ZMPSTE24, NEDD1, TAS2R20, ACTRT2, RTKN2, ADARB2, C19orf73, SDCBP, MC3R, NRTN, SCNN1G, CEP164, GCC2, ADAR, SYT7, ARHGAP33, CTSA, G2E3, CFAP77, PGAM2, BANF2, NEK7, BUB3, OR10G8, IFRD1, LCE1F, SEMA3A, FOXH1, TMEM198, AGFG1, SOX1, FAM217A, RLIM, EN1, SERPINB8, MT1E, FN3K, CPA5, PRPF40A, IVNS1ABP, DUSP9, SYP, RIC3, IKZF3, UHMK1, AOAH, PSME2, COL9A3, PRELID3B, USP2, GAPT, TSPAN15, PACSIN3, RASIP1, SKIDA1, PKNOX2, CACNA1A, VMP1, POU3F2, SMAGP, NR5A1, VAX2, SLC35F2, CDH23, ZNFX1, H2BC4, LDLRAP1, SERTAD3, KDELR3, LHFPL2, CERS4, BRSK2, RXRG, DYNLL1, GPR142, TRIM45, HGFAC, KIF20B, RXFP3, ACTL9, CLEC5A, CDH18, RAP1GAP2, DMRTA1, PSMA4, OSTF1, CNEP1R1, FOXL2, GPR61, ACSL4, SP8, ATP6V1D, CSNK1G3, KDELR2, ADGRV1, RPS6KA3, ZBTB1, HS3ST4, SLC6A16, MLYCD, ZNF267, SETX, TMEM45A, GABPB1, RNF182, GJC3, PNPLA5, GMFB, SIM1, PKIG, MKNK2, SOX7, SLC4A2, LCE5A, SNRNP27, UBL4B, GNA13, GRIK5, ITGB3, HBQ1, ALX4, CAMK2B, RAB17, ARHGEF10L, NUPR1, MPV17L, DACT2, OR4D5, DNAJB1, CSMD3, TCERG1L, DCT, SPMIP8, MTPN, MAFA, MSI1, PAX1, VPS35, ABI1, FFAR1, PPP4R1, RP2, MPP7, C10orf95, LRCH1, ACACB, EPHA8, NUDT9, ANKRD60, PCYT1B, ZFP2, OR1A1, SACK1F, CLDND1, ARL2BP, UNC79, RRBP1, SYT6, NPAT, KCNK9, TPRN, GBP4, GNAI3, RASGRF1, SPATA24, TEF, LRRC7, IAPP, CLCNKA, PEBP4, IRX1, POGLUT3, UTF1, USP6NL, SP140, DOCK9, CELF3, SH3BGRL3, PDX1, EML5, CFAP91, RAP1A, APOBEC2, CAMK2N2, ERGIC2, CMTM6, WFIKKN2, PPP3R2, PANX1, PRR11, ARHGEF37, TES, HCN1, CRH, ROCK1, SLC16A12, CAPZA1, TAF13, TUBA1C, ANKRD53, KPNA3, MNX1, SPEF1, MAP4K5, ATP11B, NUAK2, TAGLN2, MLXIPL, OGDHL, ARF4, SENP5, TRIM16, LGR5, GSTA5, FLVCR2, KCNG4, VTA1, BRIP1, GPSM1, ATOH7, KCNB2, ID1, CAMK4, SULT1B1, SS18, ARFIP1, WNK2, CECR2, RO60, OPRD1, KBTBD2, TXNDC9, CHRNB1, SYNGR1, C1QL1, PLIN2, LTC4S, TMEM106B, FOXE3, TNFSF15, VPS37D, RAX, PDK1, CPLANE2, PTF1A, CD80, NOP56, NMI, NPM2, RIMS1, SLC35A5, PSMC4, KCTD10, NKX6-1, CRHR2, PAH, UFSP1, UBA3, CAST, IRX2, UCN3, B3GAT1, TFAP2B, GEN1, TPPP, RAB22A, OR5AP2, FAM111B, KRTAP6-1, PERP, SLC25A24, ASB9, EXOC5, ENPP7, OR10G9, KIF4A, BARHL1, HUNK, KLF1, SSC4D, CA7
Column: 41598_2017_3354_MOESM2_ESM.xls-1E-Supplementary_Table_S1E_Additional_discovered_DE_genes_compared_to_PED
Caption: (57.3%) upregulated and 683 (42.7%) downregulated transcript clusters in PDAC (Fig. 1A, Supplementary Table **S1A**)  Supplementary Table S1

Paper: PMC5462735 (part 6 of 7)
